Gene lists read by software from the paper's tables and supplementary files (Rummagene). Names were converted to human gene symbols, whatever the organism studied; row order is not kept.

Genes (148): SERBP1, ARHGDIB, HP, ARRDC1, GRP, AP2A1, MYH10, NUCLEOLIN, UBR4, SSB, GNG12, CLTC, RAC1, LY6G6C, ARHGAP27, ILF2, WFDC2, PKM, ELANE, S100A12, PRSS8, TPP1, FAU, EMB, GSTP1, EPS8L1, THY1, DHX9, PTPRJ, SDF4, SEMA7A, TNC, RARS1, DDX17, SERPINB1, IARS1, KARS1, COL6A3, BAIAP2, EPRS1, MPO, H2BC12, EPS8, SIL1, H2AC20, ALPL, LGALS3BP, CAPG, RPLP1, DEFB4A, FAM120A, ARHGDIA, RPL10, STK24, RALB, MET, DBI, EIF2S3, TAGLN2, COPA, PGK1, SLC44A2, IST1, ANXA1, AP2M1, EHD4, RAP1B, EML4, BLVRB, TSG101, VNN2, STXBP1, FXR1, PRDX6, CAPRIN1, NDRG1, RBP4, RPL4, SH2D4A, SRI, MAP7, TOM1, OLFM4, NPC1, BAIAP2L1, CAB39, ACTC1, RP2, BCAM, AKR1B1, S100A9, AKR1A1, FLNB, AP2B1, MUC4, RPL38, EDC4, RALA, YTHDF2, HTRA1, SLFN11, PEBP1, UBE2N, EPS8L2, PGAM1, CHMP2A, PPIA, KIF1C, RPL27A, GNG5, ACE, AZU1, KIF2A, GIPC2, AGRN, PGLYRP1, FCGBP, EHD1, PDCD10, PAK1IP1, H1-0, LCN2, DDX31, RETN, RAB8A, HYOU1, H3C13, OXTR, DHX15, SNAP23, CA2, S100A11, CDC42, MUC13, B2M, SULT1A1, RHOA, MAP4, QARS1, RPL23, CZIB, ABHD14B, S100A8, YWHAH, HSPG2, RHOB, EIF2S2, PGR
Column: mmc3.docx-0-Gene_Name
Caption: Supplementary file 3

Genes (23): PROM1, CKB, IDH1, ATP1B1, S100A4, MYL9, AGR2, ANXA2, ALPL, PPIA, MUC4, ANXA1, YWHAE, OLFM4, PPIB, RRAS, PSMB10, PARK7, MUC1, PRDX2, GPRC5C, ANXA4, B2M
Column: mmc4.docx-0-Gene_name
Caption: Supplementary file 4

Genes (90): RAB14, GAPDH, RHOA, UBA1, ARF1, PGK1, EZR, HSP90AB1, CDC42, LDHB, RAC1, PRDX1, KPNB1, CCT5, ALB, PKM, RAB1A, GNB2, EEF2, RAN, CD9, RAB5C, FN1, ITGB1, YWHAZ, CD63, HSP90AA1, YWHAB, GNAS, ACTB, ANXA4, ACTN4, GNB1, ANXA6, ATP1A1, FLNA, YWHAQ, LAMP2, GSN, FASN, TSG101, MSN, GDI2, PRDX2, ANXA5, HSPA8, HSPA5, PPIA, MFGE8, CLIC1, SDCBP, EEF1A1, HSPA1A, CLTC, CCT3, PTGFRN, YWHAH, ANXA2, RAB7A, SLC16A1, ANXA11, CFL1, RAB8A, TUBA1B, TCP1, TKT, TUBA1A, STOM, ALDOA, EHD4, TPI1, ENO1, RAP1B, YWHAG, CCT2, ANXA1, PDCD6IP, THBS1, A2M, TUBA1C, ACTG1, LDHA, ACLY, PFN1, LGALS3BP, YWHAE, GNAI2, AHCY, VCP, ITGA6
Column: mmc2.docx-0-Protein_name
Caption: Supplementary file 2

Paper: PMC10641272
